Paper: PMC7724112
Source: Rummagene, which extracts columns of genes from supplementary tables. Genes are given as human symbols even where the study used another organism, and not in the table's order.

Column: Table_1.xls-EMT-gene-200_EMT-related_genes_information
Caption: name: HALLMARK_EPITHELIAL_MESENCHYMAL_TRANSITION. As a result, a total of 200 EMT-related genes were collected ( **Table S1**)  Click here for additional data file
Genes (200): ABI3BP, ACTA2, ADAM12, ANPEP, APLP1, AREG, BASP1, BDNF, BGN, BMP1, CADM1, CALD1, CALU, CAP2, CAPG, CCN1, CCN2, CD44, CD59, CDH11, CDH2, CDH6, COL11A1, COL12A1, COL16A1, COL1A1, COL1A2, COL3A1, COL4A1, COL4A2, COL5A1, COL5A2, COL5A3, COL6A2, COL6A3, COL7A1, COL8A2, COLGALT1, COMP, COPA, CRLF1, CTHRC1, CXCL1, CXCL12, CXCL6, CXCL8, DAB2, DCN, DKK1, DPYSL3, DST, ECM1, ECM2, EDIL3, EFEMP2, ELN, EMP3, ENO2, FAP, FAS, FBLN1, FBLN2, FBLN5, FBN1, FBN2, FERMT2, FGF2, FLNA, FMOD, FN1, FOXC2, FSTL1, FSTL3, FUCA1, FZD8, GADD45A, GADD45B, GAS1, GEM, GJA1, GLIPR1, GPC1, GPX7, GREM1, HTRA1, ID2, IGFBP2, IGFBP3, IGFBP4, IL15, IL32, IL6, INHBA, ITGA2, ITGA5, ITGAV, ITGB1, ITGB3, ITGB5, JUN, LAMA1, LAMA2, LAMA3, LAMC1, LAMC2, LGALS1, LOX, LOXL1, LOXL2, LRP1, LRRC15, LUM, MAGEE1, MATN2, MATN3, MCM7, MEST, MFAP5, MGP, MMP1, MMP14, MMP2, MMP3, MSX1, MXRA5, MYL9, MYLK, NID2, NNMT, NOTCH2, NT5E, NTM, OXTR, P3H1, PCOLCE, PCOLCE2, PDGFRB, PDLIM4, PFN2, PLAUR, PLOD1, PLOD2, PLOD3, PMEPA1, PMP22, POSTN, PPIB, PRRX1, PRSS2, PTHLH, PTX3, PVR, QSOX1, RGS4, RHOB, SAT1, SCG2, SDC1, SDC4, SERPINE1, SERPINE2, SERPINH1, SFRP1, SFRP4, SGCB, SGCD, SGCG, SLC6A8, SLIT2, SLIT3, SNAI2, SNTB1, SPARC, SPOCK1, SPP1, TAGLN, TFPI2, TGFB1, TGFBI, TGFBR3, TGM2, THBS1, THBS2, THY1, TIMP1, TIMP3, TNC, TNFAIP3, TNFRSF11B, TNFRSF12A, TPM1, TPM2, TPM4, VCAM1, VCAN, VEGFA, VEGFC, VIM, WIPF1, WNT5A

Column: Table_2.xls-corResult-2019_EMT-related_lncRNAs_information
Caption: were identified with the absolutely Pearson coefficient > 0.3 and P-value < 0.01 ( **Table S2**)  Click here for additional data file
Genes (193): ABI3BP, ACTA2, ADAM12, ANPEP, APLP1, AREG, BASP1, BDNF, BGN, BMP1, CADM1, CALD1, CALU, CAP2, CAPG, CD44, CD59, CDH11, CDH2, CDH6, COL11A1, COL12A1, COL16A1, COL1A1, COL1A2, COL3A1, COL4A1, COL4A2, COL5A1, COL5A2, COL5A3, COL6A2, COL6A3, COL7A1, COL8A2, COLGALT1, COMP, COPA, CRLF1, CTHRC1, CXCL1, CXCL12, CXCL6, CXCL8, DAB2, DCN, DKK1, DPYSL3, DST, ECM1, ECM2, EDIL3, EFEMP2, ELN, EMP3, ENO2, FAP, FAS, FBLN1, FBLN2, FBLN5, FBN1, FERMT2, FGF2, FLNA, FMOD, FN1, FOXC2, FSTL1, FSTL3, FUCA1, FZD8, GADD45A, GADD45B, GAS1, GEM, GJA1, GLIPR1, GPC1, GPX7, HTRA1, ID2, IGFBP2, IGFBP3, IGFBP4, IL15, IL32, IL6, INHBA, ITGA2, ITGA5, ITGAV, ITGB1, ITGB3, ITGB5, JUN, LAMA1, LAMA2, LAMA3, LAMC1, LAMC2, LGALS1, LOX, LOXL1, LOXL2, LRP1, LRRC15, LUM, MAGEE1, MATN2, MATN3, MCM7, MEST, MFAP5, MGP, MMP1, MMP14, MMP2, MSX1, MXRA5, MYL9, MYLK, NID2, NNMT, NOTCH2, NT5E, NTM, OXTR, P3H1, PCOLCE, PCOLCE2, PDGFRB, PDLIM4, PFN2, PLAUR, PLOD1, PLOD2, PLOD3, PMEPA1, PMP22, POSTN, PPIB, PRRX1, PRSS2, PTHLH, PTX3, PVR, QSOX1, RGS4, RHOB, SAT1, SCG2, SDC1, SDC4, SERPINE1, SERPINE2, SERPINH1, SFRP1, SFRP4, SGCB, SGCD, SLIT2, SLIT3, SNAI2, SNTB1, SPARC, SPOCK1, SPP1, TAGLN, TFPI2, TGFB1, TGFBI, TGFBR3, TGM2, THBS1, THBS2, THY1, TIMP1, TIMP3, TNC, TNFAIP3, TNFRSF11B, TNFRSF12A, TPM1, TPM2, TPM4, VCAM1, VCAN, VEGFA, VEGFC, VIM, WIPF1, WNT5A
